Paper: PMC9837035 (part 1 of 4)
Gene lists read by software from the paper's tables and supplementary files (Rummagene). Names were converted to human gene symbols, whatever the organism studied; row order is not kept.

Column: 41467_2022_35404_MOESM4_ESM.xlsx-Sup_Fig_7-b
Genes (484): AADAT, ABAT, ABCA2, ABRACL, ACKR2, ACOT11, ACTL10, ADAMTS19, ADAP1, ADCY3, ADPRHL1, AHNAK, AIFM2, AKNA, ALDH1L2, ALPL, ANKRD34A, ANO5, ANTXR2, ANXA1, ANXA6, ANXA9, APOBEC3G, APOBR, ARG2, ARHGAP25, ARHGAP30, ARHGAP6, ARHGEF16, ARHGEF25, ARPP21, ARRB1, ARRB2, ASIC4, ASPNAT, ATP1A3, B3GLCT, BCAR3, BCL9L, BEGAIN, BEX2, BEX3, BEX4, BIRC7, BMERB1, BTN2A2, C11orf96, C12orf75, C14orf180, C19orf33, C1orf115, C1orf167, C3AR1, CA11, CACHD1, CACNA1H, CACNB3, CADM3, CAMKK1, CAP1, CAPG, CAPN2, CATIP, CCDC136, CCDC68, CCDC71L, CCDC92, CCN3, CCND1, CCNG2, CCR4, CCR7, CD36, CD37, CD3D, CD40, CD52, CD70, CDC42EP1, CDK15, CDR2L, CEBPA, CELF2, CELF3, CFAP43, CFLAR, CGN, CHD7, CHRNA5, CHST2, CIB2, CKM, CLEC6A, CLU, COBLL1, CORO1A, CORO6, COTL1, COX20, CPED1, CR1, CRHBP, CRIP1, CRIP2, CRYAB, CSF2RB, CSPG4, CST7, CTXN1, CYFIP2, CYP17A1, CYP27B1, CYRIA, DBN1, DDR1, DENND6B, DES, DHRS2, DIAPH1, DLG5, DTX3, DUSP5, DUSP6, DYSF, E2F2, ECM1, EEF1A2, EFCAB10, EFHB, EHD2, ELK3, ELMO1, ELOVL4, ENO2, ENPP3, ENTHD1, EPB41L4A, ESAM, ETV4, ETV5, F12, F2R, F2RL3, FAM186B, FAM78A, FAR2, FBXO41, FCRLB, FERMT1, FERMT3, FEZ1, FGFBP3, FKBP10, FKBP1B, FLNA, FNDC4, FOSL1, FRY, FXYD5, GABBR1, GALNT14, GALNT18, GAS6, GATA2, GCNT1, GCSAML, GDF15, GFOD1, GIPR, GJC2, GMFG, GNG3, GPR137B, GPR174, GRAP2, GRK6, GSAP, GSN, GSTO1, H1-0, H1-10, H1-2, H2AC14, H2AC18, H2AC19, H2AC20, H2BC13, H2BC21, H2BC6, H2BC8, H3C8, HBE1, HBG1, HBG2, HBZ, HCLS1, HES1, HHEX, HLA-E, HLA-F, HOMER3, HPCAL1, HPGD, HSD17B6, HSFX3, ID2, IFI27L2, IFI44, IFIT1, IFIT2, IGFBP4, IGFL2, IGSF3, IL2RB, IL9R, INPP1, IQSEC2, IRX4, ISG15, ITGA2B, ITGB4, ITPK1, ITPRIPL1, JAM3, KAZN, KCNE3, KCNK1, KCNMB3, KCTD15, KCTD17, KIAA1217, KIF5A, KIFC3, KLF8, KLHL6, KLK1, KRT18, KRT19, LAMB3, LATS2, LCP1, LGALS1, LIF, LIN28B, LINGO1, LITAF, LPAR5, LPCAT1, LPCAT2, LPL, LRFN1, LRRC3B, LRRC8C, LTF, LY6E, MAFF, MAGEF1, MAML2, MAP3K12, MARCHF3, MB21D2, MBNL2, MCTP1, MCUB, MEX3B, MFSD6, MICAL1, MISFA, MLKL, MLLT11, MPP2, MT2A, MYLK3, MYO1F, MYO5B, N4BP3, NALCN, NCR3, NDRG4, NFE2L3, NHERF2, NHLRC4, NINJ1, NMT2, NPDC1, NQO1, NR5A2, NRGN, NTRK1, OASL, OBSL1, OLIG1, OR2A4, OSBPL5, OTULINL, P2RX1, P2RY1, PAK1, PALM2AKAP2, PAPSS2, PASD1, PCDH9, PDE3A, PDZD7, PEAR1, PGR, PHC1, PHLDA2, PHLDB3, PHOSPHO1, PIK3CG, PIK3IP1, PIMREG, PKIA, PKM, PKP3, PLAGL1, PLCB2, PLCXD2, PLEC, PLEK2, PLPP1, PLSCR3, POU2F2, POU4F1, PPM1J, PPM1N, PPP1R18, PRAG1, PRDM8, PRG2, PRKCB, PTGER1, PTGER3, PTGS1, PTMS, PTPN13, PTPN21, PYCARD, RAB15, RAB27B, RAB33A, RAB3D, RASAL3, RASD1, RASSF2, RCOR2, RCSD1, RELL2, RENBP, RFX2, RGS9, RHEX, RHOB, RHOBTB1, RHOBTB2, RHOC, RILPL1, RNFT2, ROBO3, RRAS, RSAD2, RTN2, RTN4RL2, RUNDC3A, RUNX1T1, RUNX3, S100A10, S100A11, S100A6, SAPCD2, SCN2A, SCN9A, SDC3, SEC14L1, SEC14L2, SEMA3E, SEMA4A, SERINC2, SERPINE1, SERTAD1, SFMBT2, SFXN3, SH3BGRL3, SH3BP1, SH3TC2, SHROOM1, SIGIRR, SIGLEC6, SKIL, SLC14A1, SLC1A4, SLC35E4, SLC35F2, SLC36A1, SLC38A1, SLC45A3, SLC4A7, SLC6A6, SLC9A5, SLFN14, SMAGP, SMCO4, SMOX, SNPH, SNTG1, SNX33, SOX7, SPAG1, SPMIP4, SPRY4, ST3GAL6, STAC3, STAMBPL1, STARD13, STING1, STK39, STON2, STXBP6, SV2A, SYNE1, SYT11, SYTL4, TAC3, TANC1, TBC1D30, TBX20, TCEAL9, TCF4, TCP11L2, TDRD7, TESPA1, TFAP2C, TFEB, TGFB1, TGFB1I1, TGFBR2, TIMP1, TIMP3, TLCD5, TM6SF1, TMC8, TMEM121, TMEM233, TMEM243, TMEM273, TP53I11, TPSAB1, TPSB2, TPSD1, TPSG1, TRAF3IP3, TREML2, TRIM29, TRIM46, TRIM47, TRIM62, TRIM7, TRPV2, TSPAN33, TSPAN7, TUBB1, TUBB3, TUBB4A, TULP1, TXK, ULBP1, USP2, VDR, VGF, VSIG10L, WBP2NL, WDR54, WNT10B, WT1, ZBTB32, ZBTB38, ZFP36, ZNF385A, ZNF521, ZNF648, ZNF792, ZNF841, ZYX

Column: 41467_2022_35404_MOESM4_ESM.xlsx-Sup_Fig_7-Unnamed_11
Genes (471): AADAT, ABAT, ABCA2, ABRACL, ACOT11, ADAMTS19, ADAP1, ADCY3, ADPRHL1, AHNAK, AIFM2, AKNA, ALDH1L2, ALPL, ANO5, ANTXR2, ANXA1, ANXA6, ANXA9, APOBEC3G, APOBR, ARG2, ARHGAP25, ARHGAP30, ARHGAP6, ARHGEF16, ARHGEF25, ARPP21, ARRB1, ARRB2, ASIC4, ASPNAT, ATP1A3, B3GLCT, BCAR3, BCL9L, BEGAIN, BEX2, BEX3, BEX4, BIRC7, BMERB1, BTN2A2, C11orf96, C12orf75, C14orf180, C19orf33, C1orf115, C1orf167, C3AR1, CA11, CACHD1, CACNA1H, CACNB3, CADM3, CAMKK1, CAP1, CAPG, CAPN2, CATIP, CCDC136, CCDC68, CCDC71L, CCDC92, CCND1, CCNG2, CCR4, CCR7, CD36, CD37, CD3D, CD40, CD52, CD70, CDC42EP1, CDK15, CDR2L, CEBPA, CELF2, CELF3, CFAP43, CFLAR, CGN, CHD7, CHRNA5, CHST2, CIB2, CKM, CLEC6A, CLU, COBLL1, CORO1A, CORO6, COTL1, COX20, CPED1, CR1, CRHBP, CRIP1, CRIP2, CRYAB, CSF2RB, CSPG4, CST7, CTXN1, CYFIP2, CYP17A1, CYP27B1, CYRIA, DBN1, DDR1, DENND6B, DES, DHRS2, DIAPH1, DLG5, DTX3, DUSP5, DUSP6, DYSF, E2F2, ECM1, EEF1A2, EFCAB10, EFHB, EHD2, ELK3, ELMO1, ELOVL4, ENO2, ENPP3, ENTHD1, EPB41L4A, ESAM, ETV4, ETV5, F12, F2R, F2RL3, FAM186B, FAM78A, FAR2, FBXO41, FCRLB, FERMT1, FERMT3, FEZ1, FGFBP3, FKBP10, FKBP1B, FLNA, FNDC4, FOSL1, FRY, FXYD5, GABBR1, GALNT14, GALNT18, GAS6, GATA2, GCNT1, GCSAML, GDF15, GFOD1, GIPR, GJC2, GMFG, GNG3, GPR137B, GPR174, GRAP2, GRK6, GSAP, GSN, GSTO1, H1-0, H1-10, H1-2, H2AC20, H2BC13, H2BC21, HBE1, HBG1, HBG2, HBZ, HCLS1, HES1, HHEX, HLA-E, HLA-F, HOMER3, HPCAL1, HPGD, HSD17B6, ID2, IFI27L2, IFI44, IFIT1, IFIT2, IGFBP4, IGFL2, IGSF3, IL2RB, IL9R, INPP1, IQSEC2, IRX4, ISG15, ITGA2B, ITGB4, ITPK1, ITPRIPL1, JAM3, KAZN, KCNE3, KCNK1, KCNMB3, KCTD15, KCTD17, KIAA1217, KIF5A, KIFC3, KLF8, KLHL6, KLK1, KRT18, KRT19, LAMB3, LATS2, LCP1, LGALS1, LIF, LIN28B, LINGO1, LITAF, LPAR5, LPCAT1, LPCAT2, LPL, LRFN1, LRRC3B, LRRC8C, LTF, LY6E, MAFF, MAGEF1, MAML2, MAP3K12, MB21D2, MBNL2, MCTP1, MCUB, MEX3B, MFSD6, MICAL1, MISFA, MLKL, MLLT11, MPP2, MT2A, MYLK3, MYO1F, MYO5B, N4BP3, NALCN, NCR3, NDRG4, NFE2L3, NHERF2, NHLRC4, NINJ1, NMT2, NPDC1, NQO1, NR5A2, NRGN, NTRK1, OASL, OBSL1, OLIG1, OR2A4, OSBPL5, OTULINL, P2RX1, P2RY1, PAK1, PALM2AKAP2, PAPSS2, PASD1, PCDH9, PDE3A, PDZD7, PEAR1, PGR, PHC1, PHLDA2, PHLDB3, PHOSPHO1, PIK3CG, PIK3IP1, PIMREG, PKIA, PKM, PKP3, PLAGL1, PLCB2, PLCXD2, PLEC, PLEK2, PLPP1, PLSCR3, POU2F2, POU4F1, PPM1J, PPM1N, PPP1R18, PRDM8, PRG2, PRKCB, PTGER1, PTGER3, PTGS1, PTMS, PTPN13, PTPN21, PYCARD, RAB15, RAB27B, RAB33A, RAB3D, RASAL3, RASD1, RASSF2, RCOR2, RCSD1, RELL2, RENBP, RFX2, RGS9, RHEX, RHOB, RHOBTB1, RHOBTB2, RHOC, RILPL1, RNFT2, ROBO3, RRAS, RSAD2, RTN2, RTN4RL2, RUNDC3A, RUNX1T1, RUNX3, S100A10, S100A11, S100A6, SAPCD2, SCN2A, SCN9A, SDC3, SEC14L1, SEC14L2, SEMA3E, SEMA4A, SERINC2, SERPINE1, SERTAD1, SFMBT2, SFXN3, SH3BGRL3, SH3BP1, SH3TC2, SHROOM1, SIGIRR, SIGLEC6, SKIL, SLC14A1, SLC1A4, SLC35E4, SLC35F2, SLC36A1, SLC38A1, SLC45A3, SLC4A7, SLC6A6, SLC9A5, SLFN14, SMAGP, SMCO4, SMOX, SNPH, SNTG1, SNX33, SOX7, SPAG1, SPMIP4, SPRY4, ST3GAL6, STAC3, STAMBPL1, STARD13, STING1, STK39, STON2, STXBP6, SV2A, SYNE1, SYT11, SYTL4, TAC3, TANC1, TBC1D30, TBX20, TCEAL9, TCF4, TCP11L2, TDRD7, TESPA1, TFAP2C, TFEB, TGFB1, TGFB1I1, TGFBR2, TIMP1, TIMP3, TLCD5, TM6SF1, TMC8, TMEM121, TMEM233, TMEM243, TMEM273, TP53I11, TPSAB1, TPSB2, TPSD1, TPSG1, TRAF3IP3, TREML2, TRIM29, TRIM46, TRIM47, TRIM62, TRIM7, TRPV2, TSPAN33, TSPAN7, TUBB1, TUBB3, TUBB4A, TULP1, TXK, ULBP1, USP2, VDR, VGF, VSIG10L, WBP2NL, WDR54, WNT10B, WT1, ZBTB32, ZBTB38, ZFP36, ZNF385A, ZNF521, ZNF648, ZNF792, ZNF841, ZYX

Column: 41467_2022_35404_MOESM4_ESM.xlsx-Sup_Fig_7-Unnamed_15
Genes (242): A4GALT, ABO, ACADSB, ACOT13, ACSBG1, ACSM1, ADD3, AIG1, AKR1C1, AKR1C2, ALDH1A1, ANKH, APBA1, APOE, ARHGAP18, ARHGEF11, ARHGEF3, ASGR1, AVP, BAHCC1, BBS2, BCL2L15, BDH2, BMP6, BSPRY, C4A, CABP7, CAPRIN2, CASP3, CCDC120, CCDC200, CCDC77, CCHCR1, CD80, CDH1, CDK6, CDKAL1, CDKN1A, CEBPD, CES4A, CFD, CFH, CIDEB, CMTM4, CNN3, CREB3L1, CRYBG1, CTNNAL1, CUL9, CXADR, CYBA, DENND3, DENND5B, DHTKD1, DHX58, DLX4, EEPD1, EGFL7, ENPP4, EPSTI1, ESX1, FAM162B, FAM178B, FAM222A, FBLN2, FCGR2A, FCGRT, FGD4, FGFR1, FGFR3, FGGY, FLT3, FMO5, FNDC10, FOXH1, FZD5, GFPT2, GKAP1, GLIPR2, GNA15, GPAT3, GPC5, GPR153, GPR161, GPRASP2, GPX3, GRTP1, HDAC11, HEPACAM2, HINT3, HMGCS1, HOOK1, IFI27, IL1RAP, IMPA2, IQCH, IRF6, IRS2, ITGB1, KCNJ14, KCNQ4, KHDRBS3, KIF13A, KLHDC10, LFNG, LGR4, LHFPL6, LOC122539214, LOC728743, LPCAT3, LPIN1, LRG1, LRIG1, LRRC7, MAN1A1, MGLL, MINDY4, MMUT, MRPS10, MSRB2, MSX1, MUC1, NECTIN1, NECTIN2, NTN1, NUCB2, ONECUT2, OPN3, OTOP2, OTUD1, PAQR8, PCNX1, PCSK4, PCSK9, PDE4DIP, PDGFRL, PEG3, PEX6, PFKFB2, PGD, PGM3, PIR, PLA2G12A, PLCE1, PLEKHA2, PLPPR3, PM20D2, POGLUT2, PPP1R3G, PRRT1, PRSS57, PSMB9, PTCH2, PTGES3L, PTGR1, PTP4A3, PTPRF, PTPRR, QPRT, RAB23, RALGPS2, RCN3, RDM1, RIMKLB, RNASE1, RNASET2, RNF144B, RNF182, RNF43, RRAGD, S100A1, SAMD13, SBF2, SCAPER, SCARB2, SCGB3A1, SCPEP1, SEC31B, SEL1L3, SELENOP, SERPINF1, SERPINH1, SLC16A9, SLC18B1, SLC26A2, SLC2A14, SLC45A4, SLC5A3, SLC7A8, SMAD3, SNTB1, SPTBN1, SPTBN2, STARD5, STRADB, SYTL2, TAP1, TBC1D12, TENT5B, TEX30, TLN2, TMEM14C, TMEM176A, TMEM176B, TMEM217, TMEM63C, TMEM72, TMEM8B, TMPRSS11F, TMPRSS4, TMPRSS9, TNFRSF10D, TNFRSF1B, TOX, TRANK1, TRIM16, UCP3, USP43, USP51, WFDC1, ZBTB16, ZCCHC24, ZFPM2, ZNF14, ZNF160, ZNF165, ZNF286A, ZNF320, ZNF382, ZNF431, ZNF438, ZNF468, ZNF516, ZNF554, ZNF559, ZNF611, ZNF675, ZNF680, ZNF714, ZNF83, ZNF85, ZNF850

Column: 41467_2022_35404_MOESM4_ESM.xlsx-Sup_Fig_7-Unnamed_16
Genes (237): A4GALT, ABO, ACADSB, ACOT13, ACSBG1, ACSM1, ADD3, AIG1, AKR1C1, AKR1C2, ALDH1A1, ANKH, APBA1, APOE, ARHGAP18, ARHGEF11, ARHGEF3, ASGR1, AVP, BAHCC1, BBS2, BCL2L15, BDH2, BMP6, BSPRY, C4A, CABP7, CAPRIN2, CASP3, CCDC120, CCDC200, CCDC77, CCHCR1, CD80, CDH1, CDK6, CDKAL1, CDKN1A, CEBPD, CES4A, CFD, CFH, CIDEB, CMTM4, CNN3, CREB3L1, CTNNAL1, CUL9, CXADR, CYBA, DENND3, DENND5B, DHTKD1, DHX58, DLX4, EEPD1, EGFL7, ENPP4, EPSTI1, ESX1, FAM162B, FAM178B, FAM222A, FBLN2, FCGR2A, FCGRT, FGD4, FGFR1, FGFR3, FGGY, FLT3, FMO5, FNDC10, FOXH1, FZD5, GFPT2, GKAP1, GLIPR2, GNA15, GPC5, GPR153, GPR161, GPRASP2, GPX3, GRTP1, HDAC11, HEPACAM2, HINT3, HMGCS1, HOOK1, IFI27, IL1RAP, IMPA2, IQCH, IRF6, IRS2, ITGB1, KCNJ14, KCNQ4, KHDRBS3, KIF13A, KLHDC10, LFNG, LGR4, LHFPL6, LPCAT3, LPIN1, LRG1, LRIG1, LRRC7, MAN1A1, MGLL, MINDY4, MMUT, MRPS10, MSRB2, MSX1, MUC1, NECTIN1, NECTIN2, NTN1, NUCB2, ONECUT2, OPN3, OTOP2, OTUD1, PAQR8, PCNX1, PCSK4, PCSK9, PDE4DIP, PDGFRL, PEG3, PEX6, PFKFB2, PGD, PGM3, PIR, PLA2G12A, PLCE1, PLEKHA2, PLPPR3, PM20D2, POGLUT2, PPP1R3G, PRRT1, PRSS57, PSMB9, PTCH2, PTGES3L, PTGR1, PTP4A3, PTPRF, PTPRR, QPRT, RAB23, RALGPS2, RCN3, RIMKLB, RNASE1, RNASET2, RNF144B, RNF182, RNF43, RRAGD, S100A1, SAMD13, SBF2, SCAPER, SCARB2, SCGB3A1, SCPEP1, SEC31B, SEL1L3, SELENOP, SERPINF1, SERPINH1, SLC16A9, SLC18B1, SLC26A2, SLC2A14, SLC45A4, SLC5A3, SLC7A8, SMAD3, SNTB1, SPTBN1, SPTBN2, STARD5, STRADB, SYTL2, TAP1, TBC1D12, TENT5B, TEX30, TLN2, TMEM14C, TMEM176A, TMEM176B, TMEM217, TMEM63C, TMEM72, TMEM8B, TMPRSS11F, TMPRSS4, TMPRSS9, TNFRSF10D, TNFRSF1B, TOX, TRANK1, TRIM16, UCP3, USP43, USP51, WFDC1, ZBTB16, ZCCHC24, ZFPM2, ZNF14, ZNF160, ZNF165, ZNF286A, ZNF320, ZNF382, ZNF431, ZNF438, ZNF468, ZNF516, ZNF554, ZNF559, ZNF611, ZNF675, ZNF680, ZNF714, ZNF83, ZNF85, ZNF850

Column: 41467_2022_35404_MOESM4_ESM.xlsx-Sup_Fig_9-e
Genes (503): ABLIM3, ABO, ABTB1, ABTB2, ACHE, ACTA2, ADAM32, ADGRA3, ADHFE1, ADSS1, AFAP1L1, AFDN, AGRN, AIFM2, AIG1, AK9, AKR1C1, AKR1C3, ALAS2, ALDH1A1, ALDH3B1, ALOX12B, ALOX5, ALPL, ANKRD24, ANKRD9, ANXA1, APBB1IP, APOC1, APOE, APOL1, AQP1, AQP10, ARFRP1, ARG1, ARHGAP25, ARHGAP26, ARHGAP6, ARHGAP8, ARID3A, ARL4A, ARRDC3, ASB9, ASIC3, ATF3, ATOSB, ATP9A, BBC3, BCAR3, BCKDHA, BCL2L11, BCL3, BIN1, BLVRB, BTBD8, BTG2, C17orf107, C19orf33, C3, C8orf88, CA1, CA2, CA3, CABP7, CACNA1H, CADM4, CARD6, CARNS1, CASP4, CATSPER1, CAV2, CBX7, CCDC152, CCDC71L, CCNDBP1, CCNE2, CCNI2, CCRL2, CD276, CD300C, CD3D, CD69, CD70, CDK19, CDKN2B, CEACAM19, CERS1, CFAP20DC, CFAP77, CHDH, CHMP1B, CHMP4C, CHST2, CLDN3, CLEC11A, CLYBL, COLQ, CPE, CPEB2, CPLX1, CPQ, CR1L, CRIP2, CTSE, CTSF, CTSK, CYP4V2, DDX60, DDX60L, DECR1, DEGS2, DENND2B, DGKH, DHRSX, DNAI4, DNMT3A, DPEP2, ECH1, EEF1A2, EFNB2, EGFL7, EGFL8, EIF4EBP3, ELL2, EML1, EN2, EPB41L4A, EPS8, EPS8L3, ERRFI1, ESPN, ESRP2, F8, FAM13A, FAM174B, FAM184B, FAM50B, FBXL13, FBXO4, FBXO5, FLT3LG, FNDC4, FOXO3, FRRS1L, FTCD, FUT9, FZD8, GAMT, GATA5, GDF15, GINM1, GLUD2, GOLGA8F, GOLGA8G, GOLGA8N, GPR157, GPR176, GSTO2, GTF2IRD1, GYPB, H3C2, H4C3, HBA1, HBA2, HBB, HBD, HBE1, HBG1, HBG2, HBM, HBQ1, HBZ, HDHD5, HEBP1, HEMGN, HEPH, HERC5, HERC6, HES4, HIPK2, HLX, HPGD, HPGDS, HSD11B2, HSPA1A, HSPA6, HUNK, IFIH1, IFTAP, IGFL2, IL1R1, IL2RG, INPP1, INTS8, IRAK2, IRF2, IRX4, ITPRIPL2, KAZN, KCNJ12, KCNK1, KCNN4, KIAA1217, KLF10, KLF13, KLF5, KLF9, KLHL32, KMT5C, KRCC1, KREMEN1, KRT18, KRT79, KYNU, LAMB3, LAMC1, LATS2, LGALS7, LGALS7B, LHFPL2, LITAF, LMF1, LMO2, LRMDA, LRP3, LRRC69, LRRCC1, LTBP4, MACC1, MALT1, MAP3K10, MCTP2, MELTF, MEX3A, MGST3, MISP3, MMP23B, MOCOS, MOSPD1, MPP1, MPZL3, MST1, MTCL1, MTERF3, MXD3, MXI1, MYOM2, MYRIP, MZF1, NATD1, NDUFC2-KCTD14, NECAB1, NEURL2, NFE2, NIPAL2, NOP53, NOXA1, NPR3, NPTX1, NPY2R, NR1D2, NR1H2, NR4A2, NR5A1, OOEP, OPTN, OR10Z1, OSBPL6, OTUB2, P2RY1, PABIR3, PALM3, PAPSS2, PARD3, PARP10, PARP12, PARP14, PASD1, PBX1, PCGF2, PCSK1N, PDE6B, PDK4, PDP1, PDZK1IP1, PEAR1, PEG3, PER1, PEX11A, PEX11G, PHACTR2, PHLPP1, PHOSPHO1, PHYHIP, PITX1, PKD1L3, PKP3, PLA2G4C, PLAGL1, PLEKHA4, PLEKHF2, PLIN2, PLK2, PLP2, PLVAP, PLXNB3, PNMA3, PODNL1, POU2F2, POU6F1, PPDPF, PPP1R13L, PPP1R15A, PPP2R3B, PRAF2, PRDM8, PRKCA, PRX, PSME1, PTGES, PTMS, PTPDC1, PTPRC, PTPRH, RAB12, RAB32, RARRES1, RBKS, RCN1, RCSD1, RFLNB, RGCC, RGPD5, RGPD6, RGPD8, RHCE, RHD, RHOB, RHOBTB1, RIDA, RNF182, RNF208, RORA, RPL30, RRAD, RRAS, RSPH3, RSRP1, RTKN2, RTL6, RUNDC3A, RUNX2, S100A13, S100A16, S100A4, S100A6, SAMD9, SATB1, SCPEP1, SDC4, SECTM1, SEL1L3, SEMA4B, SEMA7A, SFMBT2, SHANK1, SHFL, SHROOM1, SIK2, SIPA1, SKIL, SLC10A3, SLC18B1, SLC22A16, SLC22A23, SLC22A4, SLC25A37, SLC25A39, SLC25A6, SLC2A4RG, SLC30A1, SLC30A10, SLC37A2, SLC4A1, SLC6A19, SLC6A9, SLC8A2, SMIM1, SMOX, SPAG4, SPATA32, SPRR2F, SPTBN2, SRC, ST6GAL1, ST8SIA6, STRADB, STYXL1, SYN1, SYNJ2, SYT3, SYTL3, TAF7L, TBC1D8B, TCEA2, TCP11L2, TCTN1, TFPI, TGFBR2, TGIF1, TIAM2, TIMP1, TLN2, TLR5, TLX3, TMC8, TMEM14C, TMEM220, TMEM64, TMEM74, TMEM86B, TMEM91, TNFAIP3, TNFRSF12A, TNXB, TP53INP1, TPSAB1, TPSB2, TRABD2A, TRANK1, TRAPPC2B, TRAPPC6A, TRIM10, TRIM22, TRIQK, TRPM4, TSPAN5, TSPO2, TSPOAP1, TST, TTC28, TUBB1, TYMS, UBQLNL, UBXN10, UFSP1, UROS, VAV2, WASF1, WNK3, WWC2, WWC3, YES1, YOD1, YPEL3, ZBTB16, ZBTB20, ZC2HC1C, ZEB1, ZIK1, ZNF134, ZNF136, ZNF160, ZNF211, ZNF225, ZNF254, ZNF285, ZNF304, ZNF354A, ZNF365, ZNF382, ZNF385B, ZNF417, ZNF433, ZNF461, ZNF468, ZNF519, ZNF524, ZNF529, ZNF530, ZNF549, ZNF555, ZNF565, ZNF566, ZNF573, ZNF606, ZNF614, ZNF667, ZNF669, ZNF701, ZNF706, ZNF714, ZNF76, ZNF773, ZNF790, ZNF799, ZNF813, ZNF814, ZNF83, ZNF841, ZNF862, ZNF875, ZNF91

Column: 41467_2022_35404_MOESM4_ESM.xlsx-Sup_Fig_9-Unnamed_20
Genes (497): ABLIM3, ABO, ABTB1, ABTB2, ACHE, ACTA2, ADAM32, ADGRA3, ADHFE1, ADSS1, AFAP1L1, AFDN, AGRN, AIFM2, AIG1, AK9, AKR1C1, AKR1C3, ALAS2, ALDH1A1, ALDH3B1, ALOX12B, ALOX5, ALPL, ANKRD24, ANKRD9, ANXA1, APBB1IP, APOC1, APOE, APOL1, AQP1, AQP10, ARFRP1, ARG1, ARHGAP25, ARHGAP26, ARHGAP6, ARHGAP8, ARID3A, ARL4A, ARRDC3, ASB9, ASIC3, ATF3, ATOSB, ATP9A, BBC3, BCAR3, BCKDHA, BCL2L11, BCL3, BIN1, BLVRB, BRD2, BTBD8, BTG2, C17orf107, C19orf33, C3, CA1, CA2, CA3, CABP7, CACNA1H, CADM4, CARD6, CARNS1, CASP4, CATSPER1, CAV2, CBX7, CCDC152, CCDC71L, CCNDBP1, CCNE2, CCNI2, CCRL2, CD276, CD300C, CD3D, CD69, CD70, CDK19, CDKN2B, CEACAM19, CERS1, CFAP20DC, CFAP77, CHDH, CHMP1B, CHMP4C, CHST2, CLDN3, CLEC11A, CLYBL, COLQ, CPE, CPEB2, CPLX1, CPQ, CR1L, CRIP2, CTSE, CTSF, CTSK, CYP4V2, DDX60, DDX60L, DECR1, DEGS2, DENND2B, DGKH, DHRSX, DNAI4, DNMT3A, DPEP2, ECH1, EEF1A2, EFNB2, EGFL7, EGFL8, EIF4EBP3, ELL2, EML1, EN2, EPB41L4A, EPS8, EPS8L3, ERRFI1, ESPN, ESRP2, F8, FAM13A, FAM174B, FAM184B, FAM50B, FBXL13, FBXO4, FBXO5, FLT3LG, FNDC4, FOXO3, FTCD, FUT9, FZD8, GAMT, GATA5, GDF15, GINM1, GLUD2, GOLGA8F, GOLGA8G, GOLGA8N, GPR157, GPR176, GSTO2, GTF2IRD1, GYPB, H4C3, HBA1, HBA2, HBB, HBD, HBE1, HBG1, HBG2, HBM, HBQ1, HBZ, HDHD5, HEBP1, HEMGN, HEPH, HERC5, HERC6, HES4, HIPK2, HLX, HPGD, HPGDS, HSD11B2, HSPA1A, HSPA6, HUNK, IFIH1, IFTAP, IGFL2, IL1R1, IL2RG, INPP1, INTS8, IRAK2, IRF2, IRX4, ITPRIPL2, KAZN, KCNJ12, KCNK1, KCNN4, KIAA1217, KLF10, KLF13, KLF5, KLF9, KLHL32, KMT5C, KRCC1, KREMEN1, KRT18, KRT79, KYNU, LAMB3, LAMC1, LATS2, LGALS7, LGALS7B, LHFPL2, LITAF, LMF1, LMO2, LRMDA, LRP3, LRRC69, LRRCC1, LTBP4, MACC1, MALT1, MAP3K10, MCTP2, MELTF, MEX3A, MGST3, MMP23B, MOCOS, MOSPD1, MPP1, MPZL3, MST1, MTCL1, MTERF3, MXD3, MXI1, MYOM2, MYRIP, MZF1, NBL1, NDUFC2-KCTD14, NECAB1, NEURL2, NFE2, NIPAL2, NOP53, NOXA1, NPR3, NPTX1, NPY2R, NR1D2, NR1H2, NR4A2, NR5A1, OOEP, OPTN, OR10Z1, OSBPL6, OTUB2, P2RY1, PABIR3, PALM3, PAPSS2, PARD3, PARP10, PARP12, PARP14, PASD1, PBX1, PCSK1N, PDE6B, PDK4, PDP1, PDZK1IP1, PEAR1, PEG3, PER1, PEX11A, PEX11G, PHACTR2, PHLPP1, PHOSPHO1, PHYHIP, PITX1, PKP3, PLA2G4C, PLAGL1, PLEKHA4, PLEKHF2, PLIN2, PLK2, PLP2, PLVAP, PLXNB3, PNMA3, PODNL1, POU2F2, POU6F1, PPDPF, PPP1R13L, PPP1R15A, PPP2R3B, PRAF2, PRDM8, PRKCA, PRX, PSME1, PTGES, PTMS, PTPDC1, PTPRC, PTPRH, RAB12, RAB32, RARRES1, RBKS, RCN1, RCSD1, RFLNB, RGCC, RGPD5, RGPD6, RGPD8, RHCE, RHD, RHOB, RHOBTB1, RIDA, RNF182, RNF208, RORA, RPL30, RRAD, RRAS, RSPH3, RSRP1, RTKN2, RTL6, RUNDC3A, RUNX2, S100A13, S100A16, S100A4, S100A6, SAMD9, SATB1, SCPEP1, SDC4, SECTM1, SEL1L3, SEMA4B, SEMA7A, SFMBT2, SHANK1, SHFL, SHROOM1, SIK2, SIPA1, SKIL, SLC10A3, SLC18B1, SLC22A16, SLC22A23, SLC22A4, SLC25A37, SLC25A39, SLC25A6, SLC2A4RG, SLC30A1, SLC30A10, SLC37A2, SLC4A1, SLC6A19, SLC6A9, SLC8A2, SMIM1, SMOX, SPAG4, SPATA32, SPRR2F, SPTBN2, SRC, ST6GAL1, ST8SIA6, STRADB, STYXL1, SYN1, SYNJ2, SYT3, SYTL3, TAF7L, TBC1D8B, TCEA2, TCP11L2, TCTN1, TFPI, TGFBR2, TGIF1, TIAM2, TIMP1, TLN2, TLR5, TLX3, TMC8, TMEM14C, TMEM220, TMEM64, TMEM74, TMEM86B, TMEM91, TNFAIP3, TNFRSF12A, TNXB, TP53INP1, TPSAB1, TPSB2, TRABD2A, TRANK1, TRAPPC6A, TRIM10, TRIM22, TRIQK, TRPM4, TSPAN5, TSPO2, TSPOAP1, TST, TTC28, TUBB1, TYMS, UBQLNL, UBXN10, UFSP1, UROS, VAV2, WASF1, WNK3, WWC2, WWC3, YES1, YOD1, YPEL3, ZBTB16, ZBTB20, ZC2HC1C, ZEB1, ZIK1, ZNF134, ZNF136, ZNF160, ZNF211, ZNF225, ZNF254, ZNF285, ZNF304, ZNF354A, ZNF365, ZNF382, ZNF385B, ZNF417, ZNF433, ZNF461, ZNF468, ZNF519, ZNF524, ZNF529, ZNF530, ZNF549, ZNF555, ZNF565, ZNF566, ZNF573, ZNF606, ZNF614, ZNF667, ZNF669, ZNF701, ZNF706, ZNF714, ZNF76, ZNF773, ZNF790, ZNF799, ZNF813, ZNF814, ZNF83, ZNF841, ZNF862, ZNF875, ZNF91
